Paper: PMC12870245
Gene lists read by software from the paper's tables and supplementary files (Rummagene). Names were converted to human gene symbols, whatever the organism studied; row order is not kept.

Column: 12903_2025_Article_7552.nxml-Table_1-Target_gene
Genes (6): IL6, VEGFA, TNF, GAPDH, IL10, SPP1
